Paper: PMC12811409
Gene lists read by software from the paper's tables and supplementary files (Rummagene). Names were converted to human gene symbols, whatever the organism studied; row order is not kept.

Column: IJOG-2026-5044551.nxml-Table_2-Gene; IJOG-2026-5044551-s002.xlsx-Table_S2-Table_S2_Correlations_between_Key_Genes_and_Immune_Cells
Genes (12): IFIT2 PARP12 IFI44L IFIH1 TNFSF10 EPSTI1 IFI44 PARP9 GBP5 LAP3 OAS1 CXCL10

Column: IJOG-2026-5044551-s001.xlsx-EPSTI1-gene
Genes (20): MACROH2A1 CISH SSR4 UBE2J1 SGK1 MAPKAPK3 PPIA TXNDC11 AFF3 PPIB FBP1 PLEKHO1 SYK DUSP1 COMT GAPDH ARPC1B NME2 HLA-DMB OAZ1

Column: IJOG-2026-5044551-s001.xlsx-IFIH1-gene
Genes (20): CRIP1 ANP32E H2AZ1 LTB LEF1 DDIT3 KPNA2 FXYD7 TXNDC17 PPIA HLA-DPB1 PHF19 TUBA1B H2AZ2 CCR7 NCOR2 RPS3A IL7R MAT2A SEL1L3

Column: IJOG-2026-5044551-s001.xlsx-CXCL10-gene; IJOG-2026-5044551-s001.xlsx-IFIT2-gene
Genes (20): PDIA6 SEL1L3 KLRC1 PAK1 LTB TUBA1B CALR H2AZ1 CFL1 LAT2 PHF19 PPIA H2AZ2 BRI3 HLA-DPB1 CCR7 HLA-DMB PFN1 HOPX LILRB3

Column: IJOG-2026-5044551-s001.xlsx-TNFSF10-gene
Genes (20): LILRB3 HLA-DPB1 PHF19 LAT2 PDIA6 PPIA H2AZ1 CALR MPP1 HNRNPAB PFN1 HLA-DMB CFL1 BRI3 TUBA1B CRIP1 TXNDC17 H2AZ2 PAK1 TUBB

Column: IJOG-2026-5044551-s001.xlsx-GBP5-gene
Genes (20): ANP32E PPIA PFN1 CALR TUBB HOPX PRF1 TXNDC17 HNRNPAB TUBA1B LAT2 PDIA6 H2AZ2 NCOR2 CFL1 CRIP1 KPNA2 KLRC1 H2AZ1 PHF19

Column: IJOG-2026-5044551-s001.xlsx-PARP9-gene
Genes (20): CRIP1 TXNDC17 H2AZ2 LAT2 PPIA CALR PRF1 H2AZ1 BRI3 HNRNPAB TUBA1B MPP1 CFL1 TUBB KLRC1 PDIA6 ANP32E HOPX PHF19 PFN1

Column: IJOG-2026-5044551-s001.xlsx-IFI44-gene
Genes (20): TXNDC17 HLA-DPB1 LAT2 PAK1 MPP1 GNG11 BRI3 FXYD7 PF4 TUBA1B HLA-DMB PHF19 CFL1 PFN1 PPIA H2AZ2 KPNA2 LILRB3 H2AZ1 HNRNPAB

Column: IJOG-2026-5044551-s001.xlsx-LAP3-gene
Genes (20): TUBB PPIA H2AZ2 DDIT3 ANP32E H2AZ1 TUBA1B PFN1 NCOR2 KPNA2 CALR TXNDC17 HLA-DPB1 SEL1L3 MAT2A CRIP1 HNRNPAB PDIA6 CFL1 PHF19

Column: IJOG-2026-5044551-s001.xlsx-IFI44L-gene
Genes (20): PHF19 PAK1 ANP32E CRIP1 IL7R LTB FXYD7 LEF1 MAT2A HLA-DPB1 SEL1L3 HLA-DMB DDIT3 RPS3A LILRB3 NCOR2 KPNA2 CCR7 PPIA MPP1

Column: IJOG-2026-5044551-s001.xlsx-PARP12-gene
Genes (20): ANP32E HOPX PRF1 PHF19 TUBA1B H2AZ2 CRIP1 TXNDC17 LAT2 H2AZ1 MPP1 TUBB PDIA6 PPIA KLRC1 PFN1 KPNA2 CALR CFL1 HNRNPAB

Column: IJOG-2026-5044551-s001.xlsx-OAS1-gene
Genes (20): PAK1 CRIP1 H2AZ2 HNRNPAB LAT2 TUBA1B ANP32E PPIA BRI3 PFN1 TUBB CFL1 LILRB3 MPP1 KPNA2 CALR H2AZ1 TXNDC17 PDIA6 PHF19
